Source: Rummagene, which extracts columns of genes from supplementary tables. Genes are given as human symbols even where the study used another organism, and not in the table's order.

Genes (16): TFF2, FGB, IL36A, ACTA1, MUC4, PLA2G1B, CHST6, HAVCR1, SLC26A4, COL8A1, DCSTAMP, SCN5A, HBA2, C1QB, UGT1A6, CGA
Column: JCMM-28-e18334-s004.xlsx-Sheet1-GPAM

Genes (17): GBP6, FGG, PXDNL, LOC102724197, SLC26A3, CKM, PTGS1, PDZK1, EGFL6, HBD, LGR6, ALDOC, NNAT, STAR, PGA4, C2CD4B, C1QC
Column: JCMM-28-e18334-s004.xlsx-Sheet1-ITLN1

Genes (17): ANKRD1, TACR2, ASB4, KCNE2, PRSS3, NCS1, UPK2, DUOX2, MYBPC1, MIOX, APOA1, HMOX1, PADI1, PCSK1N, SFTPC, TYROBP, RGS5
Column: JCMM-28-e18334-s004.xlsx-Sheet1-LEP

Genes (16): CA11, ASPN, ARHGDIB, LAMP3, GAL3ST2, ATP4A, CYP21A2, CRP, FOXI1, SERPINI2, CD52, TRIM55, KLHL41, UPK3A, CAPN14, NKX2-1
Column: JCMM-28-e18334-s004.xlsx-Sheet1-ADIPOQ

Genes (17): SPRR2A, LRRN3, TNNT3, LCP1, SCG5, FBXW12, SLC13A3, CXCL13, APOA2, PSG2, VIP, CCKAR, FOXL1, CSF2, SBK3, CTXN1, LIPG
Column: JCMM-28-e18334-s004.xlsx-Sheet1-GPD1

Genes (17): ATP6V0D2, ABCA3, GAL, CCDC141, RBP4, SHROOM1, GATM, ATP4B, PDLIM3, PAQR6, CD5L, CST7, COL4A6, CCL11, KCNJ5, SUSD5, KCNC3
Column: JCMM-28-e18334-s004.xlsx-Sheet1-CSN1S1

Genes (16): PPP1R1B, FLNC, NT5C1B, HTR3C, SACK1D, ZACN, FRZB, TMEM213, SNX31, VTN, CTRB2, GKN1, HBQ1, MS4A7, DAND5, TSHR
Column: JCMM-28-e18334-s004.xlsx-Sheet1-Unnamed_7

Genes (16): CA1, CALY, MYOZ1, CYP11A1, FBXL16, TCERG1L, ATP6V1B1, CD79B, NEBL, CYP2E1, SLC2A3, UGT2B28, ALPP, AMY1A, CRLF1, MUC1
Column: JCMM-28-e18334-s004.xlsx-Sheet1-Unnamed_8

Genes (16): GSTA2, ITIH4, DHRS2, CA7, TMEM52B, SLN, CRYGN, RAC2, FEZ1, KLHL4, CELF3, INMT, CA9, FOXC2, MYL3, MPEG1
Column: JCMM-28-e18334-s004.xlsx-Sheet1-Unnamed_9

Genes (16): DHCR24, MYH2, CHST4, CEACAM5, APOC2, PIM2, KIF5A, NSG1, CYP27B1, CLIC6, MYZAP, IDO1, ZBED2, BGN, UPK1A, SLC11A1
Column: JCMM-28-e18334-s004.xlsx-Sheet1-Unnamed_10

Genes (16): FN1, NMRK2, TMC8, UPK1B, BBOX1, KCNK3, CMYA5, PHYHIP, ALPL, C9orf152, WNT3A, MUC12, AGXT, TBL1Y, IGSF1, NR5A2
Column: JCMM-28-e18334-s004.xlsx-Sheet1-Unnamed_11

Genes (14): APCS, RGCC, KIRREL2, CELA1, GNB3, CDH13, PDE8B, NPY1R, RD3L, NXPE1, DUSP9, MYBPC2, ALOX5AP, RTN1
Column: JCMM-28-e18334-s004.xlsx-Sheet1-Unnamed_12

Genes (14): MZB1, CFB, ITGA8, CHD5, CASQ1, SLC25A37, PCSK2, GNG7, KCNN2, RNF186, PDZK1IP1, SLC22A31, RYR2, CLDN18
Column: JCMM-28-e18334-s004.xlsx-Sheet1-Unnamed_13

Genes (14): FNDC1, CPA1, VSIG2, AHSG, KCNK2, TBX19, F2RL3, STMN2, DNASE1L3, FOXS1, MCCD1, EVI2B, KLHL31, NEB
Column: JCMM-28-e18334-s004.xlsx-Sheet1-Unnamed_14

Genes (13): HAPLN1, SLC1A3, MNDA, ATP6V0A4, SLC26A7, NAPSA, SERPINF2, PPP2R5A, PPY, TMEM182, SCARB1, POU1F1, CAPN9
Column: JCMM-28-e18334-s004.xlsx-Sheet1-Unnamed_15

Genes (14): MYH10, GRK1, SLC47A1, SFTPD, CHIA, TNNI1, APLNR, CXCR1, CHN1, TMEM179, ACTC1, SERPINC1, ERP27, SLC5A10
Column: JCMM-28-e18334-s004.xlsx-Sheet1-Unnamed_16

Genes (14): TFF1, RIMS2, CPB1, TRPV5, CLDN9, IRF8, CPLX2, ANG, PAX8, HTR1B, MYOT, SCGB1A1, POPDC2, COTL1
Column: JCMM-28-e18334-s004.xlsx-Sheet1-Unnamed_17

Genes (14): TRIM54, PITPNM3, VWA7, ROS1, CLNK, ZNF114, PGC, TNNT2, LILRA5, MNX1, ACAN, SAA4, AGRP, TPPP
Column: JCMM-28-e18334-s004.xlsx-Sheet1-Unnamed_18

Genes (12): ANKRD2, ITGBL1, TUBB2B, FABP1, P2RX5, COL11A2, CYS1, SLC4A4, PRTG, SFTPA2, NKG7, SBK2
Column: JCMM-28-e18334-s004.xlsx-Sheet1-Unnamed_19

Genes (11): HMX2, CES1, SCGB3A2, ASB2, FMNL1, MAP1A, LTBP1, CLPSL2, PKHD1L1, KLRK1, RIMBP2
Column: JCMM-28-e18334-s004.xlsx-Sheet1-Unnamed_20

Genes (10): HPN, LSP1, MAPT, GALNT14, ALPK3, MRAP2, SLC38A5, CD19, TBX4, IPCEF1
Column: JCMM-28-e18334-s004.xlsx-Sheet1-Unnamed_21

Genes (8): CELSR3, CTRC, SMTNL2, LRG1, SLC17A3, MMP9, KIF5C, COL23A1
Column: JCMM-28-e18334-s004.xlsx-Sheet1-Unnamed_22

Genes (9): ZNF804B, SLC34A1, SIX3, CD8A, SLC1A2, MYO1F, AMY1B, RPL3L, FBP1
Column: JCMM-28-e18334-s004.xlsx-Sheet1-Unnamed_23

Genes (8): FRMPD3, EXOC3L1, CDA, OBSCN, CBLN3, HNF1B, GCK, ITIH3
Column: JCMM-28-e18334-s004.xlsx-Sheet1-Unnamed_24

Genes (8): MAT1A, CD27, VSNL1, IL1R2, KCNJ1, PLEKHH1, XIRP2, PNMA6A
Column: JCMM-28-e18334-s004.xlsx-Sheet1-Unnamed_25

Genes (7): UNC79, SYN1, MAP4K1, MST1, WAS, MYLK2, CLCNKB
Column: JCMM-28-e18334-s004.xlsx-Sheet1-Unnamed_26

Genes (8): PNLIPRP2, MOBP, PLEK, ALDH4A1, SCN1B, LILRB1, EMX1, PCSK1
Column: JCMM-28-e18334-s004.xlsx-Sheet1-Unnamed_27

Genes (7): STAB2, DEFA3, CDH16, SH3GL2, EYA1, PKIA, HRG
Column: JCMM-28-e18334-s004.xlsx-Sheet1-Unnamed_28

Genes (7): KRTAP2-3, GCA, TNFRSF13C, BAALC, FNDC9, ADH1C, ABLIM2
Column: JCMM-28-e18334-s004.xlsx-Sheet1-Unnamed_29

Genes (6): USP13, PARP15, RAPGEF4, ADAM8, A1BG, CDKN2A
Column: JCMM-28-e18334-s004.xlsx-Sheet1-Unnamed_30

Genes (6): NEFM, TRPC3, CARD11, TFR2, LILRB3, LMOD3
Column: JCMM-28-e18334-s004.xlsx-Sheet1-Unnamed_31

Genes (6): PACSIN1, SLAMF6, BIN2, CP, GPR19, JPH1
Column: JCMM-28-e18334-s004.xlsx-Sheet1-Unnamed_33

Genes (6): SDS, CCL24, RAB6B, CXCR2, MYO18B, RTBDN
Column: JCMM-28-e18334-s004.xlsx-Sheet1-Unnamed_34

Genes (6): PRKCQ, ETNPPL, TMC2, HPR, FCN1, EBI3
Column: JCMM-28-e18334-s004.xlsx-Sheet1-Unnamed_35

Genes (5): SECTM1, HOXC10, BLK, C8G, OLIG1
Column: JCMM-28-e18334-s004.xlsx-Sheet1-Unnamed_36

Genes (6): ACTN3, PILRA, PVALB, GPR61, F12, CXCL6
Column: JCMM-28-e18334-s004.xlsx-Sheet1-Unnamed_37

Genes (6): STX1B, IGFBP1, GJD2, CR2, CYTIP, CACNA1S
Column: JCMM-28-e18334-s004.xlsx-Sheet1-Unnamed_38

Genes (5): CPS1, FGD3, CHAC1, FCRL2, MLC1
Column: JCMM-28-e18334-s004.xlsx-Sheet1-Unnamed_39

Genes (6): MAG, AIM2, PROK2, DGKK, APOB, ANK1
Column: JCMM-28-e18334-s004.xlsx-Sheet1-Unnamed_40

Genes (5): PADI4, SIT1, GLYCTK, HCN2, TMEM233
Column: JCMM-28-e18334-s004.xlsx-Sheet1-Unnamed_41

Genes (6): MYO1G, CERKL, ADH1A, PPP2R2C, RAPSN, UGT2A1
Column: JCMM-28-e18334-s004.xlsx-Sheet1-Unnamed_42

Genes (5): RASGRP4, GJB7, CACNG6, KLRF1, HAPLN2
Column: JCMM-28-e18334-s004.xlsx-Sheet1-Unnamed_43

Genes (5): PNMA2, GJB1, CTSW, VGLL2, SP140
Column: JCMM-28-e18334-s004.xlsx-Sheet1-Unnamed_44

Genes (6): ERMN, CD163L1, KBTBD12, GHSR, PSTPIP1, C4BPB
Column: JCMM-28-e18334-s004.xlsx-Sheet1-Unnamed_45

Genes (5): C8A, HRH2, FCRLA, EYA4, GABRD
Column: JCMM-28-e18334-s004.xlsx-Sheet1-Unnamed_46

Genes (6): STAP1, MYOZ3, BCAN, SLC13A5, GALR1, CLEC4E
Column: JCMM-28-e18334-s004.xlsx-Sheet1-Unnamed_47

Genes (5): TNFRSF13B, CYP4A11, SYN2, ART1, CSF2RB
Column: JCMM-28-e18334-s004.xlsx-Sheet1-Unnamed_49

Genes (5): CHRNG, SAMSN1, CAMKV, EOMES, PROC
Column: JCMM-28-e18334-s004.xlsx-Sheet1-Unnamed_50

Paper: PMC11044819
